Paper: PMC6336988
Gene lists read by software from the paper's tables and supplementary files (Rummagene). Names were converted to human gene symbols, whatever the organism studied; row order is not kept.

Column: ajprenal.00512.2017.nxml--Gene
Caption: Cheshire, UK following the manufacturer’s instructions. qRT-PCR was performed using the primers described in (**Table 1**)  List of primers used for qRT-PCRYWHAZTBPGAPDHMCP-1CPNGALVCAM-1L-PGDSAGPTf
Genes (8): ATP5MK, CCL2, CP, GAPDH, LCN2, PTGDS, TBP, YWHAZ
